Paper: PMC12379407
Gene lists read by software from the paper's tables and supplementary files (Rummagene). Names were converted to human gene symbols, whatever the organism studied; row order is not kept.

Column: 40104_2025_Article_1248.nxml-Table_1-Item
Genes (5): MPO C3 LYZ NDUFAB1 C4A
